Paper: PMC4731077
Source: Rummagene, which extracts columns of genes from supplementary tables. Genes are given as human symbols even where the study used another organism, and not in the table's order.

Column: pgen.1005816.s004.xlsx-Sheet1-Table_S1_Sequenced_genes_their_coverage_observed_mutations_and_their_corresponding_frequencies_in_ExAC_database
Caption: **S1 Table**  Sequenced genes, their coverage, observed mutations and their corresponding frequencies in ExAC database.(XLSX)  Click here for additional data file
Genes (783): ALKBH1, HMGA1, CRY1, CRY2, DNAJA1, NBR1, FANCA, TWIST1, CDK2, ABRAXAS1, SMARCD2, SFPQ, RRM2B, OTUB1, E2F1, NTHL1, ACACA, CREB1, HMGB1, REV3L, UVRAG, UBC, PSMC1, TUBB3, EXOSC9, XPC, KEAP1, KPNA2, CDK7, TSC1, CSNK1D, ATF2, INO80D, FLNA, LMNA, RASSF1, DNAJA3, RBBP4, SFR1, RAD21, ARIH1, RPA1, ERCC2, BABAM1, MMS19, EIF4EBP1, PLK1, NCOA2, TDG, RAD18, TDP2, TOP2A, SUPT6H, SUB1, NCOA3, KRT5, FBH1, APLF, TOX3, PPP2R5B, GNL3L, POLD3, WRN, RPA3, SMC1B, WDR33, SOD1, EIF4E, PRKCG, GTF2H3, RPA2, CIP2A, TOP1, PPP2CA, ATXN3, HADHB, TCEA1, SP1, SLX1B, RAD9B, BAZ1B, CCNB1, RTEL1, EP300, CDKN2D, POLE2, UBA1, UPF1, SND1, REV1, BRIX1, DAPK1, PFKP, TXNIP, EYA2, FANCM, TEX15, HMGA2, TICRR, BRCA2, SNRNP40, POLG, AP2B1, RAD1, NUFIP1, POLL, SMURF2, HERC2, SMARCA1, USP47, DDX1, BMS1, TAOK1, INO80B, CDK9, RPL10L, MORF4L1, ILF2, CHD4, ASF1A, UBE2V1, PRPF31, PSMC2, HUS1B, VCP, TRIP13, UCP2, UBB, SHPRH, UBE2D1, KCNH6, UBE2B, POLI, POLN, RFC5, PSMD1, SMC6, UBE2W, TRIP12, SPRTN, XRCC6, RPA4, PPM1D, POLD1, FANCD2, POLR2K, IDH3A, SMC1A, CSTF2, TUFM, SUMO1, UHRF1, RB1, NR2E3, RBL2, BABAM2, BIRC5, RAD50, EPC2, SWI5, ERCC1, PSMD3, IGF1, TUBB6, ABCE1, CDC73, BLM, ERCC3, TERF1, CDS2, EYA1, ATMIN, PRKDC, RECQL4, AURKB, HADHA, PMS1, PSMC6, GADD45A, DDX23, EIF3K, BRCC3, PPP2R5D, AKAP8, HDAC2, RECQL5, ALKBH3, PKP3, XRCC4, TMEM161A, BRCA1, HNRNPU, GTF2H2, CEP164, RAN, RNF144B, RAD51C, PRMT6, E2F6, DCLRE1B, ESCO2, UBE2I, MCM9, IDH3B, HSPA4, MYC, EME2, NELFB, SMC3, LIMD1, PDCD4, YY1, PPP4C, DNAJA2, RPS5, RIOK1, EIF3L, TAPBP, CCT3, PPP4R2, BTG2, P4HB, TRIM29, MORF4L2, SSRP1, XRCC3, TSHR, SUGT1, FANCI, CDCA5, NEIL3, POLQ, AP2A1, KIF2A, ATRIP, AKAP8L, RBBP8, H2AX, UIMC1, NEIL1, TENT4A, TFDP2, LIG1, POLG2, NSMCE1, EYA3, POLD4, PGR, DGCR8, ERCC6, RHEB, SLC30A9, STUB1, ATR, RPL5, TELO2, SMARCA5, CAMSAP3, ZFYVE26, CAND1, TOP3A, INO80, RPS3, TONSL, NABP1, XAB2, SMARCA4, MAGED2, ERCC8, HSPD1, FEN1, CSNK1E, DDB2, PFKM, MUTYH, CDK1, PPP1CA, RDM1, JAK2, TUBG1, ABL1, TREX2, RELA, DDX39B, FOS, VEGFA, TUBGCP6, CUL4B, TDP1, TOPBP1, WWP2, PSMD2, RPL18A, MCM8, RPAIN, UBE2V2, CDC6, GNL3, BUB1B, USP39, XRCC5, AIFM1, INO80C, DICER1, GLUD1, TP73, YWHAH, USP28, MEN1, EXO1, SLX4, KPNA1, DMC1, U2AF2, ETS1, UBE4B, CDC25B, PIAS4, RAD52, AREG, PTPRH, MTREX, RNF11, GTF2H4, FTO, RFWD3, MSH4, PIAS1, KIF22, HUWE1, ZMYND11, PMS2, POLR2I, CHEK2, E2F2, SART1, CCNE1, IRS1, FOXM1, EME1, MSH2, NME1, DCP2, ASCC3, RNF8, PTEN, BSG, DNAJC7, CCT6A, PGM3, SUCLA2, FGFR2, DNAJC10, CHRNA4, RRAD, RUVBL2, CYP1A1, CD2BP2, SRBD1, CDC14B, TIMM50, TFDP1, UCHL5, CDKN2A, DROSHA, TARBP2, FBXL7, TCP1, MDC1, RNF168, DYRK2, ANKLE1, SMARCA2, SMG1, DEK, CRB2, AGO2, JMY, CCNO, ALKBH2, BRIP1, CIB1, POU2F1, POLR2C, HNRNPR, RAD23A, WRNIP1, ASTE1, DDX6, INO80E, MCPH1, SMUG1, DDB1, NDUFS1, CDH13, NCOA6, PRPF6, SMC4, ETFA, ARL2, RNF2, IKBKG, PARP1, ZSWIM7, CHAF1B, EIF3A, JMJD1C, RNF169, ATP5F1A, RECQL, RHNO1, UBA52, ETV7, MTFR1, TUBGCP5, CINP, UBE4A, SMARCAD1, UBE2L3, GTF2H2C, ZBTB32, KAT5, POU4F2, IFI16, POLR2D, SETMAR, CHEK1, TSR1, MED17, PARP3, SUN2, CTBP1, UVSSA, TERF2, POLR2L, OPTC, INIP, POU4F1, CFAP52, HMG20B, CEP192, DTL, SETX, SMAD3, NDUFA9, NEIL2, DNAJB11, NSMCE4A, CCNA1, BAG2, COP1, TBL3, FBXO6, USP44, NEXMIF, CTCFL, EXO5, ID4, POLR2E, JUN, MSH3, PARG, ACTL6A, GANAB, HMGB2, CSTF1, RBX1, EXOSC10, ARL13A, MLH3, LIG4, PPP2R5C, NPM1, FANCG, KAT2B, MCM7, ERCC4, HINFP, EIF3E, RPL15, CPS1, ABCF2, MLH1, AR, KPNB1, UBE2A, POLR2G, CDCA8, STAT5A, PCNA, SWSAP1, APBB1, MBD2, FANCL, MBD4, MYBBP1A, MCRS1, ATP23, HUS1, PPP2R5E, MSH5, NOL11, POLR2H, DBF4, CYP19A1, CDK4, TTC5, BCCIP, CCNA2, RAD54B, POLM, SMC2, CDC25A, SPP1, HMGN1, RBBP7, GPR3, NHEJ1, ATRX, POLR2B, HSPA5, SLX1A, WDR48, PNKP, E2F4, TPX2, PRPH, USP1, TREX1, STAT1, FOXA1, HDAC1, RFC2, FHL2, JAK1, RFC1, TCOF1, DNA2, RIF1, GSTP1, TRIM28, RAD51AP1, CCNH, RAD51, NFKB1, TRAF7, EEPD1, IFNB1, MRE11, AP1B1, DDX19B, TNP1, KHDRBS1, RCL1, FAN1, SDHA, IGHMBP2, EYA4, MSH6, SDF4, DHX9, RAD51D, USP3, ZRANB3, GTF2H5, ENDOV, LIG3, FGF10, LTB, RAD54L, SET, CHD1L, POLH, MDM2, KIN, POLR2J, RCC1, TSPAN17, EIF3G, SMC5, POLD2, SUPT16H, ACTR5, MDM4, RAD54L2, NSMCE2, DCLRE1A, DKC1, AP2A2, APEX1, CHAF1A, AXIN2, CALU, KRAS, MBD3, MAP3K1, SPO11, XPA, PAXIP1, BUB1, PDLIM4, SCRIB, ERCC5, DCLRE1C, MAP7, P4HA2, RAD9A, TP53BP1, ARF1, HK2, CDKN1A, PALB2, AP5S1, PARP2, EWSR1, XRCC1, RASGRF1, WWP1, RAVER1, PTTG1, CASP3, INTS3, SLK, BMI1, P4HA1, HK1, UBE2D3, MOGS, ERBB2, KLK3, MAD2L2, WIZ, FANCE, ESR1, CREBBP, EIF3H, NDUFS3, TIPARP, SIRT1, TAOK3, POLR2A, BRAP, CCND1, ECEL1, POLE, ZNF350, NINL, RUVBL1, RFC3, EGFR, UBE2N, WEE1, APEX2, HSPB1, UNG, SIRT6, UBR5, RAD51B, USP7, LMO4, RPS2, CEP170, RPL27A, AHR, GADD45G, POLK, CDC25C, AKT1, UTP4, TAOK2, PFKL, BAP1, NR1H2, PSMD14, MMS22L, NF1, PLK3, HPDL, FANCF, TFPT, DDR1, KBTBD2, RPS27L, CLSPN, ACTR8, NOL6, INCENP, PARP4, ARHGEF2, AP3B2, TUBGCP4, RAD17, RNF20, POLA1, BAX, CDC45, XRCC2, TRIM40, GEN1, RFC4, AP5Z1, RAD23B, RCHY1, ATM, APTX, MND1, NBN, MUS81, MPG, ESCO1, SMAD4, CAV1, RCN2, SLC25A5, NONO, RPL7A, SYNCRIP, CDKN1B, RPS27A, NFRKB, CNTLN, PPP1R9B, RAD21L1, PPP2R5A, BAG5, NOLC1, PSMC3, BARD1, NUDT1, UBE2T, NAT10, PC, FHIT, ILF3, POLB, MC1R, SACK1A, TYMS, ETS2, MTDH, PRPF19, USP10, EBNA1BP2, RBM14, EIF3I, RBL1, TP53, RAD51AP2, PARPBP, MGMT, PCLAF, MED21, GSTCD, CETN2, GTF2H1, LMO7, CUL4A, POLR2F, OGG1, MNAT1, TERF2IP, AATF, HIC1, NUDT16, FZR1, TCHP, PLAT, ARF4, AFAP1, NSMCE3, GTPBP4, FANCC, CEBPG, RPL37A, DDX39A, TACC1, EID3, DSP, MRM3, NABP2, UBE2E1, AURKA, FANCB
